Paper: PMC10594759
Source: Rummagene, which extracts columns of genes from supplementary tables. Genes are given as human symbols even where the study used another organism, and not in the table's order.

Column: 41232_2023_Article_303.nxml--Gene
Caption: inflammatory phenotypes. For example, Aicardi-Goutieres syndrome (AGS), STING-associated infantile vasculitis (SAVI), Interferon stimulated gene (ISG)**1**  List of the studies of interferonopathy patient-derived iPS cellsTREX1, RANSEH2B, IFIH1TREX1RNASEH2BIFIH1SAMHD1STINGPMSB8
Genes (5): IFIH1, RNASEH2B, SAMHD1, STING1, TREX1
